Paper: PMC7940841
Source: Rummagene, which extracts columns of genes from supplementary tables. Genes are given as human symbols even where the study used another organism, and not in the table's order.

Column: fgene-12-621317.nxml--Gene
Caption: low degree have also been removed. Referring to GeneCards, their annotations are listed in **Table 8**  Annotations of the most important five genes in the first three network modules based on H_C_P dataRPL32EEF1GSPRR1BCOL1A2MMP2
Genes (5): COL1A2, SPRR1B, RPL32, EEF1G, MMP2
